Source: Rummagene, which extracts columns of genes from supplementary tables. Genes are given as human symbols even where the study used another organism, and not in the table's order.

Genes (348): TRA2A, LRRC10, GRK6, FANCD2, CTNNA1, KPTN, THUMPD1, TMEM181, PIK3R2, PAH, EOMES, SLF1, ELOF1, SCLY, INPP4A, ESCO1, WDR5B, RNF10, CMTR2, TSLIG3A, ZFP36, AKAP10, ZDHHC23, RBM12, TMCO4, GATAD1, DQX1, ESCO2, ZFR2, SERPING1, SPIDR, ZNF516, HMX3, C3orf52, KCTD9, ACTN1, CMIP, MON2, TMEM169, PAK2, WAC, FXYD5, CMTM1, GPRC5C, SLC30A1, MAB21L2, BABAM1, FUS, DTX2, ANO2, EPHA4, MUS81, HELQ, RCE1, ATG5, FANCA, KCTD18, TEN1, THAP1, DIRAS3, RAD18, TPH1, WDR83, RBPMS2, ASL, CDH19, QRICH1, RFK, HEXIM1, MED25, C2, NPRL2, BUB1B, SHF, PEX12, DHX35, YIPF5, LARP7, BRD1, EME1, ZNF790, ERLN, INO80B, MNT, ABRAXAS1, FLI1, NXT1, WDR73, G6PD, KAT7, SLC16A14, PACRGL, SURF4, SERPINB3, BAZ1B, OGA, MND1, GPR179, EFCAB6, UBE2T, SIN3B, MEIS1, IRF6, MALT1, TMEM131L, VSX2, SWSAP1, VIPR1, NUDCD1, SRSF4, INHA, DNA2, FA2H, SAFB, VPS45, TTLL2, MYH6, RECQL5, STAG2, TAP1, HSP90AB1, EDDM3B, C1QL4, ALDH3A2, ASCC2, TSC1, PASD1, UBR5, CCDC198, SFR1, PHF12, PAG1, BMI1, UBE2A, CATIP, CC2D2B, SLC4A1AP, GEMIN2, DFFA, ODR4, ZNF728, ZBTB7B, NDFIP1, EPHB2, PDS5A, DEPDC5, FAM193A, SRSF5, GADD45G, CTDNEP1, ITFG2, COIL, ANKRD11, ACP3, SLC23A3, MLEC, SPINK9, RTN4RL1, HAPSTR1, PPM1A, KLHL32, ZNF844, OTUD5, MEAF6, HAX1, METTL6, FFAR1, CHD8, FAAP100, GORASP2, REST, FANCC, POLE3, CIP2A, TMED2, ATP2C1, CSTF2, MARK3, PNMA3, STK11, KHSRP, ENPP3, MCPH1, TAL1, FN1, GPS2, USP44, CDH7, GRHL2, TAOK1, DOC2A, CYB5R4, RAD54L, FIBP, EML4, TSC2, TM7SF2, UBN2, FAAP24, RAPGEF3, CIMIP4, THOC6, CUL3, PEX10, PIGR, ZSWIM7, CSK, SFXN5, RMDN3, CABCOCO1, ERBB4, AUNIP, FAAP20, CYP4X1, PAAF1, MSH2, SCNM1, CNNM3, PMFBP1, ATR, OSBPL11, PARP1, MSL2, ITGAE, NID2, INA, IVNS1ABP, BRCA1, YBX2, SPATA31H1, IWS1, TRA2B, IL1A, KRT25, IL36B, MCM9, LRP2, ZSWIM4, SRRM1, PAM, CDK5, TMEM200B, TXNDC17, SCN1A, SZT2, AGAP1, INTS15, MMS19, PPP6R1, PHF23, ZNF480, AGFG1, HOOK2, LRWD1, VWA7, PRRT2, PTEN, STK17B, CD163, MCM8, RAD51AP1, NISCH, MTMR1, LLGL2, GAB3, BRCA2, CORIN, STRADA, MAGOHB, ARL14EP, XRCC1, PCDH12, NF2, RAD51B, SMPDL3B, BRCC3, FANCB, PIH1D1, TCOF1, ARMC5, CHRND, CMKLR2, FAM47E, ATG4D, SUMO4, BABAM2, ZKSCAN1, CYP4F22, SUPT3H, ASB18, EXO1, ST3GAL1, SMARCAL1, SAGE1, UIMC1, CABIN1, EMSY, ADAD2, CHKA, INPPL1, UTY, PITPNM2, SRRM3, PPIG, FANCI, PGBD3, MARK2, TDP2, RBM18, NASP, GLYATL3, TLCD3B, PRAMEF12, FANCE, ZNF583, FANCF, ARL15, MRPL50, LRSAM1, HIVEP3, H3C7, HSF1, E2F3, MAP4K4, TOE1, DRAM2, CTBP1, CAND1, KICS2, PPP5C, KCNMA1, MIB1, TBL1XR1, FUT6, POU2F1, ZWINT, PSMC3IP, CCM2, TMEM215, HYI, GIGYF2, PCSK4, POLE4, COCH, MYH10, KRT15, FANCL, ZNF460
Column: elife-97577-supp2.xlsx-Camptothecin_Sensitive-1nM_Camptothecin_Chemogenomics_Screen_Sensitive_Genes

Genes (435): SMG1, VPS29, RWDD4, RBM10, AWAT1, LIAS, IL4, NDST1, MTRF1, ZFC3H1, RNF8, TADA3, TEX12, CTRC, NKRF, NDUFA13, RER1, TIAL1, ACTR1A, TOP1, RPS25, COQ2, SLC20A1, YBX1, ACBD4, CHD1, PRP4K, NUDT2, MYO1C, TRMT1, COMMD2, MRPL48, ANKRD49, PNN, MAPRE1, GPR152, CENPM, MIPEP, TAF5L, SMARCB1, TMEM161A, TSPYL1, BRD2, DMAC1, PIGF, NDUFB11, NONO, ARHGDIA, APC2, IPO11, NSUN2, RNASE9, LIN54, CPOX, TEX19, MAZ, FASTKD4, AKR1A1, VPS18, GRPEL1, ARIH1, ABCA10, WDR24, NAA40, KCNJ14, CPSF7, VCP, USP16, CNOT3, TMEM147, YAF2, VPS16, IDH3A, PRG2, COMMD3, PGP, KMT2A, PTP4A2, SUV39H1, VCF1, PPRC1, H1-4, SUPT20H, PTP4A1, BRD9, CDK6, OTUB1, SKP2, COMMD4, C9orf78, HK2, ITGB5, EEF2, PDCL, PPP1R15B, COX17, CRKL, GPI, MRPL23, BLMH, GZF1, PUS1, UBXN7, PTPN9, OPA1, VPS33A, PLP1, CRAMP1, SP8, EMC4, DEK, CLDN9, SLC4A7, CENPW, HELZ, DRC1, ATG101, SYF2, ACTB, MGARP, SHQ1, NDUFA6, SLC29A1, PLEKHG2, SMARCC1, PELO, BPIFB6, CCNC, PDRG1, HTR1A, TAF9B, LRPPRC, CENPI, SERF2, EIF3J, RICTOR, SLC7A3, ELP1, TRMT10A, TIMM8A, TRIR, NUDT5, IPO7, TMCO1, TMX2, TRRAP, AKIRIN2, DLG3, CSNK1A1, IFRD2, SMAD9, SLFN11, MSN, NDC80, SNRNP40, NOAZFP, FBP1, CFDP1, RRAGA, PBRM1, SGF29, HIKESHI, GTPBP3, TRNAU1AP, TAF3, ASPM, WDR59, EEF1G, UBA2, XYLT2, GCN1, PIM2, SMARCA5, PPIB, NDUFAF6, UPRT, PSMB3, CENPF, KNTC1, PDSS2, OGT, UBR2, CHMP2A, FBXO42, PHF8, USP48, DPY30, CEP152, AMBP, PSMD6, VPS52, TAF10, TRIP13, PSMD11, NRBP1, RTRAF, MAD2L1BP, FCGBP, HPS1, PRIM1, TRIM8, TSR1, DUS3L, CSTF1, PIGB, SPDL1, TAF11, PDCD11, CDCA8, TYRO3, PIK3C3, PSMA2, TBL2, CORO1C, PSMC6, HMBS, PUM3, C1QTNF7, WNK1, TOR1B, RAD23B, STT3B, UBFD1, NDUFB8, MAPKAP1, PIK3CB, RPS27L, ALKBH8, C19orf44, PARN, DERL3, GET4, KAT2A, SETDB1, PCYT1A, NDUFA11, KIF22, ALG2, PPP1CC, EIF2B3, TAF2, CEP20, KIAA0586, PDLIM7, SP2, PSMC2, TANC2, CYP26C1, NUFIP1, TPX2, PA2G4, DKC1, B4GALT5, FASTKD3, MIOS, RB1CC1, ZNF143, NKTR, BRD7, DCTD, GNPNAT1, SKA2, MEIOB, ERCC3, CDK8, VPS35, DDX5, TSC22D2, RAB7A, PDSS1, CELF1, EXTL3, LCN1, RANBP1, RMND1, ASXL1, SRP72, HTR3A, EIF4EBP1, WSB2, RTN4IP1, PFDN5, LYG2, KIF18A, NUBPL, CCDC86, HEATR1, SIRT2, MGAT1, LIPT1, PDCD6IP, RBBP5, ACSBG2, EIF4A1, YEATS4, FMC1-LUC7L2, CLTC, MALSU1, MED12, TAF12, SINHCAF, RPP40, LACTB, SMG9, ZNF236, NSUN5, STRIP1, ANAPC4, ZBTB12, POLR1G, ACAD9, DMAC2, IRF3, PSMG1, NDUFA1, ATP5F1B, ACAT1, PFDN4, IMMT, HYPK, PREX2, TADA2B, LUC7L, LAMTOR4, TP53BP1, UQCC2, SAP30, SDHAF1, HDAC2, NDUFA3, EIF4H, VPS41, MFN2, NDUFB5, SKA1, DPH5, TACO1, GPATCH4, ING3, KIAA1210, CLTCL1, SLC33A1, XRN1, OR51L1, SLC24A1, TAF5, CXCR5, NUS1, SMARCD1, MRPL54, WDR74, UBE4B, TFAP4, KIF15, TAF13, NDUFAF8, PKN2, TUBB, SP1, JPH4, C5AR1, EIF2B4, THAP11, ADRM1, RAB34, RBM42, H1-2, MBTD1, TACC3, PGLS, DCP2, SNRPA, TUBGCP3, VBP1, YAP1, HLCS, NME6, FBXO40, GTF2A1, GPAA1, DDI2, TADA1, PNRC2, PDCD5, PREPL, PSMD3, NDUFAF4, ZW10, DENND5A, PANX1, GRM3, VPS51, ZIM3, TAF4, RAB1B, LAMTOR5, USP14, BAG6, THRA, HNRNPD, RLF, TMEM131, TSR3, RHEB, THEMIS2, NPLOC4, RNH1, TRMU, EIF4G1, VASN, COQ3, CCNT1, USP10, PET117, CERS2, EBNA1BP2, METTL16, SMARCA4, NELFB, DNAJC11, MED7, RPL35A, OSBP, AP3D1, SCGB2B2, NDUFS2, RMP64, RHOT2, GCC2, ANAPC13, CKAP2L, SNAPC4, DUSP12, FCGR1A, DPH6
Column: elife-97577-supp2.xlsx-Camptothecin_Resistant-1nM_Camptothecin_Chemogenomics_Screen_Resistant_Genes

Genes (481): UBA5, DPH5, PPP1R3D, RNF182, CLTA, WDR11, HTATSF1, GPS2, CATSPERT, HASPIN, DYRK1A, GDF15, UFM1, GALE, CBX4, FAM13B, SMS, PPP4R1, NANOGNB, MSMO1, GABPB1, THSD7A, PLEKHA1, FUBP3, CLPP, MAP3K21, BRD8, SOX21, CLASP1, BIRC6, GPR39, INTS8, CCDC90B, SESN2, CATIP, NUDT7, PLIN2, HAPSTR1, POR, CAMTA1, GPX1, PAM, PBK, SLC38A2, TFAP2C, COL4A4, TNPO1, AP2A2, MPP4, PRR14L, SLMAP, KIF21A, ABTB3, KCTD3, RLIG1, WFDC13, FBXW7, MKRN3, NUAK1, TOR2A, DRC9, TOX3, TRMT61A, CARNMT1, GNL1, PRTG, RNASE13, IL19, KIFC1, SLC4A1AP, SP2, MAPK8, PPIL1, PPP2R2A, OR4N2, DSC3, ODR4, P4HA2, ZNF623, FBXO42, BMP6, ZNF367, USP14, LRRC8D, SP1, GAK, PTEN, GIP, CDC50A, PHLDB3, IPPK, HSPA6, CPED1, QKI, IMPA2, ELOVL5, GTF3C2, DNAJC7, DCAF5, H4C4, FBXL3, CMIP, SEC24B, PDCD5, PHF3, CDCA8, PRKRIP1, C11orf91, PTPRK, KPNA2, SRRD, OR6C68, PPP1CA, LZTR1, INTS15, STMN1, PCDHGA7, KLHDC2, CEP192, TDO2, QPCTL, SP3, RASAL2, UBA6, ASCC2, UFC1, TRIM37, SETD1B, TRMT11, TBC1D31, GNA15, ATMIN, GCLC, PTN, KIF15, PHF20, FBXO22, LARP4B, BIRC5, ADIPOR2, SMIM3, CDC26, SRSF2, ABCC1, SERPINB3, WAS, GNAT1, MTCL2, ZBED6, FKBPL, ARL6IP1, KNL1, ALG3, BUB3, DPH2, HHAT, MSL2, FAM234A, HNRNPD, ACTA2, FXR1, BCAS2, DCTN1, RSRP1, LPP, KNTC1, TACC3, CBLL1, HERC2, FCHO2, KHDC4, STAC, FAM114A1, TKT, PTGR2, CALM3, ETV1, CYSLTR2, WRAP73, AGFG1, DAZAP1, CBL, NCOR1, TBL1XR1, TROAP, COP1, TGIF2, RIPK4, THUMPD1, ARL15, STXBP5, GPRC5C, PCDHB3, ASL, JAG2, KLRG2, MYBL2, CMTR2, EVC2, GPBP1, CD34, PIK3R2, ANAPC4, ZNF516, RBM7, UBE3D, BCAT1, C1QTNF3, PMF1, RXRA, SOD3, GREM2, OAZ1, TBC1D13, KPNA3, ZC3H14, CCNL1, GALNT13, CLK1, CMTR1, PHC1, CORIN, PFDN5, FAM47E, TXNDC9, CNNM3, TBC1D24, PEX10, ATP1A3, C1orf35, KPTN, MC1R, DCTN2, SIX3, LHFPL6, KCMF1, NOTCH2, LMOD2, MTF1, TULP1, INCENP, STAR, MICALL1, CYBA, PUM1, ITGAM, NCOA5, ERF, TMPRSS12, GGNBP2, CHRDL2, DET1, KIF21B, SH3GL1, TMEM126B, CHCHD10, GLMP, COL3A1, DNAJC15, DNAJC21, ZFHX4, KDM3B, TTC4, GFPT1, OTOP2, KCNJ8, DDX31, PAFAH1B2, SNX10, DRD1, SIGLEC5, CCDC6, CIC, NPRL2, SLC39A14, SPAG5, KIF16B, TIAL1, IPO5, MARK3, GCLM, KCNJ2, CEP44, BAHD1, LCLAT1, ZMAT2, CIMIP4, BRD1, DPEP3, AGER, DEPDC5, SNRPB2, THAP4, ATP6V1F, TAF5, QNG1, ITFG2, ELK4, TTC33, SF3B2, FXYD5, DPH1, HDAC3, SNRPA, DLGAP5, BORA, DFFA, SPRY2, CSN2, CXCR1, PNLDC1, RXFP3, CPXM1, MYL6, TANC2, RBM34, PFDN4, PTBP3, CENPC, SGO2, PPFIA1, UBR4, SLC17A4, MKRN2, OLA1, EIF3D, MROH2A, IL6, PLA2G6, ASPM, TUBB4B, SMNDC1, RBM22, ANKRD42, ASXL3, MAD2L1BP, GLB1L2, ZNF19, DUS4L, CXXC1, NRROS, FBXO11, MTF2, TSC1, SNRNP70, DCTN4, PSMD1, KIFBP, ATP10B, CHKA, C2orf78, NCAPH2, RHOBTB2, KLF6, FAM193A, IL12B, INPP4A, COX8A, RNF146, MOSMO, LIMD2, RBPJ, SURF4, ENTPD2, LGALS1, MATR3, TSC2, GPATCH8, C1orf216, FMC1-LUC7L2, UCHL3, EGR1, MIER3, OR10A5, HIGD2B, UBL7, GIGYF2, CDKN2C, HEMK1, PRMT7, TCEA2, APPL2, GRIN3A, DHX35, DIS3L2, ENPP4, TATDN2, RMC1, COL8A2, INPPL1, SZT2, RAB35, IKBKB, CNOT7, PITPNB, SLC10A7, PPFIBP1, ZFP36L2, RBFOX2, SKA2, LYST, COX14, ROCK1, COL15A1, THRAP3, ENKUR, PPP1R27, QTRT2, CTNNAL1, UBE2K, KPNA7, ANGPTL3, FTSJ1, WAC, NF2, HDAC6, MEAF6, ARL14EP, CPSF7, FN1, TXNDC17, TP53I11, CSNK1A1, MAP2K7, TASOR2, LARP1, BAG6, EIF4E2, METTL6, ADAD2, CENPO, APOL3, SCGN, RNF217, UBE2D2, LMNB1, ATP8B2, WIPI2, CNBP, KNSTRN, TMEM33, NDE1, TTLL2, HDLBP, UFSP2, HJURP, SSBP4, UPF2, GTSE1, SAR1A, TRMT10C, KPNA4, DNAJC24, IL36B, MYH9, SLC30A1, SLAIN1, HEXIM1, PAK1, PFDN1, REC114, SELENOW, SLC35A1, IL5, CDK5RAP3, UNC80, MTPN, DPH7, TNRC18, RWDD1, ZNF638, PGM1, NAV2, NUP188, ZBTB14, DAXX, MAP3K2, MECR, ACTR1B, SKA1, NISCH
Column: elife-97577-supp2.xlsx-Colchicine_Sensitive-9_2nM_Colchicine_Chemogenomics_Screen_Sensitive_Genes

Genes (488): FANCI, SCAPER, EIF2AK1, EFNA5, PRMT3, CLEC4F, MCEE, BRIP1, CDK10, POLRMT, RSPO3, BEX4, PRKACG, NR2C1, SF3B5, VMA22, GDF11, TAF13, BEND3, STYXL1, GOLM1, VPS29, TEX11, PRDM4, TMEM161B, H4C3, RAB34, GRM7, BCL11B, ATP1A1, RAB10, WDR20, C8G, MAPKAP1, SLC7A3, VPS45, MAGEC3, PCBP1, CEP85L, RCC2, ADRM1, SLC16A1, ATP1B3, PHKA1, PLEKHG2, FBXW11, ZC3H7A, NAE1, SLC16A10, P2RY4, VCP, HTT, GATAD2B, RIC1, UBR2, SLF2, ELMOD3, TRAPPC11, GAST, WDR48, SRP9, GRAMD2A, VPS25, BRD9, CPD, RICTOR, CDK6, NCBP1, XPO1, TOX4, RMND5A, BABAM2, RCOR2, LMO7, MLST8, NXF1, BRD7, RADX, VPS41, BLMH, EHBP1, RANBP3, EIPR1, ARID3B, UBE2F, KBTBD2, ADIPOR1, SLC25A14, NCOA1, TMX2, BLTP2, FBP1, USP37, FOXM1, MALL, DRAP1, GPAA1, ZBTB2, C1orf115, GOSR1, FBXO5, MTMR9, UBE3A, CRK, SATL1, KEAP1, CCDC33, ZNF630, OGT, VPS33A, ZNF419, NACC1, AKT1, ATP6AP1, COX6B1, HGS, RBM41, CCDC22, FANCE, PRR30, PALLD, LGR5, DBF4, GATC, EIF4H, SAE1, ASCL5, HELZ, PNISR, PPARGC1B, DNMT3A, FANCL, SRBD1, MYL5, CELSR2, PSPC1, MPV17, TFDP1, MTM1, TXLNG, CPAP, PWWP3B, DHODH, ARHGEF9, WDR25, KDSR, MED7, PIGO, NAP1L4, MAST2, LAMTOR4, APEX2, SNAP23, PIGB, FANCF, SSH2, SERBP1, TM2D1, SRP14, USP8, NDRG3, GEN1, MAPKBP1, FAM9C, PPME1, AP3B1, SLU7, CDC6, PSMC3, SEPHS1, RAC1, STARD8, ST18, SNX33, PIM2, RFC3, RBM14, HNRNPA0, JAML, ACD, CCND3, MPV17L, PIK3CB, KDM1A, TADA2B, KIAA0586, MYNN, YBX1, MRPS5, PIM3, MED18, OPHN1, KIAA1210, VPS18, DDX41, RECQL5, GPI, TAF5L, PTPA, GTF2E2, PLS3, UNC50, PRRC2A, SAMD4B, GNA12, PDLIM7, CLIP1, PDCD2L, FTHL17, ARPC4, MED11, RBSN, RERE, CAB39, MGA, SNN, YLPM1, NUP160, DSCC1, SEC16A, GMEB1, PIGF, KCNJ14, RGP1, RAD51D, COG3, GDPD2, NELFE, MTX2, CCDC54, UBALD1, CHM, MCRIP2, CCDC191, CD8B, PRRC2C, MYRF, FAAP100, EHMT2, DUS1L, UBA1, P2RX1, PSKH2, AZIN1, DIP2A, ZMYM3, KMT2A, FANCG, EIF3H, UBE2M, DLX6, CCT3, HNF4A, SRPRB, XKR4, E2F4, MCM9, CPOX, UVRAG, FCGBP, PSMD12, RHOB, APC2, HEPH, KLF4, CDC42, KIF2A, DENND6A, ICMT, MCM10, SNTG1, TIPRL, LRRC71, PTPN23, L3MBTL2, TRIR, DEGS1, GTF2E1, FDFT1, PIGK, LUZP4, DYDC2, TFPT, MAP3K11, RABIF, CYB5R4, AP1M1, GSPT2, KAT2A, ZSCAN21, SEC61B, FANCA, FIRRM, MED26, NAPG, DLG3, PJA1, TRAPPC2L, MRPS28, CDK2, OR51L1, SGF29, RPS25, PHF8, SAP30, COG4, TENM1, MED1, CCDC14, CCNC, MED12, TCEAL7, SYP, YWHAQ, USP1, CORO6, CTBP2, TRAFD1, C10orf95, TADA3, MAX, UBA3, PIGC, GAREM2, TRIP13, TEX22, CEP97, AHI1, KDM5C, FUNDC2, CCNF, VSIG4, THRA, TOR1AIP2, ERCC3, TRRAP, CCS, SMARCD1, EWSR1, AFDN, ING3, VCF1, ZNF790, BAZ1B, NOVA2, CAP1, COLGALT2, SMARCA5, VPS16, ZC2HC1A, TRIM66, RPS10, DGLUCY, SOWAHD, HMSD, OR13H1, PLEKHM3, TM2D2, YIPF5, CDK4, HNRNPR, NBAS, ALG2, LAMTOR5, GDF10, RRP1B, VPS52, TGM7, DIAPH2, SLC39A10, PKN2, GET1, MGARP, UPF1, CRKL, DHRS7C, MBD3, POFUT4, ZNF777, DENND5A, OLAH, ESS2, BRPF1, ZC3H12B, CXCR3, CREB1, CHMP5, GOSR2, CFL1, FAM131B, ATG4A, NEXMIF, ALDH3B2, GINS4, PARP1, MATN3, MATN4, BRD2, TMEM185A, PAK3, PIN4, SMG5, MTA1, TCP10L, PSMD2, FZR1, IRS4, EXOC1, CA14, RRAGA, CDK8, CELF1, VPS54, MIOS, RAB2A, ODC1, PIWIL3, KAT6A, AIFM1, RHOA, REPS1, ARL1, WDR44, FAU, GPR107, POLR3A, TMEM106C, PSMD11, RRP7A, RAB1B, DNAJC13, CFAP221, EIF4B, CTNNA1, POLE4, CYRIA, DHX36, THNSL2, FANCD2, PINK1, UNC45A, OXSR1, GUCY2F, NUMA1, TADA1, HIPK2, RAB1A, SUFU, VPS51, GMEB2, MAP3K10, CAPN5, FANCC, ARHGEF37, KATNB1, FASN, RNF145, TPSAB1, DENR, TRAPPC3, CEP250, TRAPPC13, P2RY10, ZEB1, IGBP1, TPST2, PIGA, MGLL, TSPYL2, GNPNAT1, NRBP1, OR1E1, ZC4H2, ELP6, TASP1, SHMT2, CHAF1A, CD164, WNK1, MESD, BMS1, RFWD3, CT55, ELAVL1, DCAF8L2, NCOA2, MCM3, SMG9
Column: elife-97577-supp2.xlsx-Colchicine_Resistant-9_2nM_Colchicine_Chemogenomics_Screen_Resistant_Genes

Genes (349): BUB3, SIN3B, TAF13, ZNF808, GRIP1, TLNRD1, SMARCA4, AIDA, SPECC1L, C4orf36, MMGT1, SH2D4A, EREG, COG7, ELOVL1, LMNB2, TNRC18, KLHL4, INO80C, HDLBP, PRPS2, EIF2D, MED10, DDOST, ARSD, COMMD5, HAT1, TOX4, TRIM28, UBE3D, CHMP7, DNAJC9, PHF6, OR5AR1, ALDOC, UBE2G1, USP46, YKT6, NASP, CENPQ, RPP14, MED13, TNFSF12, SCAF8, IRS2, ZNF639, FOXM1, NPLOC4, CD200, FXR1, PTGR2, KAT2A, AWAT2, EGLN2, RRAS2, EXOC5, EEIG2, FBXO22, MTSS1, STK26, PGM1, DDA1, GTF3C2, NOL11, SLTM, IL4I1, ZFP14, KIR3DL1, ABCF2, PSMD1, MYO10, FAT2, VPS72, RBBP5, HERC3, CELF1, ZNF358, ALKBH8, UBAC1, RDH8, GJE1, NSFL1C, ZBTB2, SMARCAD1, SPINK9, SOX3, TM9SF2, ZEB2, MERTK, COG2, CEP120, COL4A6, ZNF275, FLI1, CRK, TTI1, GRIPAP1, ATP2C1, PIP4P1, H2AZ1, SCGB3A2, PABIR3, SNIP1, BBC3, GRB2, DRG1, C6orf141, IREB2, SYS1, UNC45A, TTC14, STT3A, CCN1, BPTF, DPY30, ATXN2, MAN1C1, PSMD3, CASP5, HK1, AKT1, RAB14, SETMAR, NAT10, F2, HPRT1, NSUN2, EIF2B1, VHL, PHIP, DMRTA1, PSMD6, TCEAL8, ATP6V1F, ASB12, PLIN2, MAD1L1, ARMC7, TMED2, AKIRIN1, TADA2B, DHX38, CBFB, PTPRU, MCOLN2, USP42, CCNE1, EIF5, ATP6V1E1, GNB1, SLC49A4, RNF113B, ACAD8, CLDN12, MAPK6, SCRIB, METTL4, XRCC1, CUL4B, NALF2, MYO9B, OR6B3, SRCAP, SIRT1, PSMC1, OGT, JADE3, DCUN1D1, HCLS1, TAPT1, EIF4H, STXBP5, DDX53, UBXN7, RPRD1A, TAF7, TASP1, GADD45G, ZNF462, SRC, SLC43A1, MED15, MAGEB3, DESI1, USP1, TAF5L, FBXO11, SERF2, SINHCAF, PAWR, FBRS, XPOT, KBTBD8, PIGQ, SLC16A2, NCAPG2, EHMT1, MDM4, MYL6, CHCHD10, SNX13, ZBED8, CALHM6, PDGFRA, ARID4B, LSM11, ZNF549, PIH1D1, CD3E, LENEP, MON2, MED25, POP4, KBTBD2, ING5, NELFE, HSPBAP1, GCN1, TRAPPC11, TAC1, ENPP4, MAPKAP1, SRSF10, ANKRD52, PHF23, APLN, RAP1A, COG1, KDM6B, ALDH7A1, FILIP1, ORC5, RPS19BP1, STYX, ERAS, ASXL1, HYLS1, THOC5, MYBL2, ADAM21, HIVEP3, PATZ1, TSPAN7, MAX, EXOC4, FANCB, DIRAS3, NCOR2, SNX10, SPATA9, RAB6C, IL16, EIF4G1, NFIX, MYH10, ZNF624, RPN1, PCBP2, SLC10A3, TBC1D25, KATNA1, SLC4A7, NAA15, SMIM3, CCND2, PARVB, PAX7, TMEM258, PIGT, ZC3H15, TTK, TADA1, ROCK2, LEO1, ERF, BEND3, EIF4B, TFDP3, MAP2K6, ZSWIM4, THRA, SUPT20H, S1PR1, HIGD2B, ASCL4, CDK12, MYH9, KDM7A, AEBP2, JMJD6, PDCD10, GTF3C5, MORF4L2, CAPN13, RICTOR, KCTD9, PITX1, PTPN11, THRAP3, PABIR1, FBLN1, VIP, OLA1, BRWD3, JAM3, UFD1, GREM1, YEATS4, INSR, UBE2R2, PFKFB1, SLC25A36, TCF12, BLTP2, ATXN2L, TEX13A, ATG4D, ARID2, ATP6V1G1, DMAP1, PCDH1, LMTK3, CCND1, PDCL, NFYB, WDR44, PSMG1, DCLRE1B, ITGAM, CSTF2, EWSR1, PANK3, PSMC4, RWDD1, NAF1, ING3, PSMD11, BRPF3, POLR3F, CCNC, ARF1, MYOD1, CDK6, CDK2, PPP1R3F, FOXP3, PASD1, HBS1L, ELF2
Column: elife-97577-supp2.xlsx-Palbociclib_Sensitive-0_7µM_Palbociclib_Chemogenomics_Screen_Sensitive_Genes

Genes (667): MRM3, ATP5MG, SUFU, SPRED1, ATRX, ZC3HAV1, TFAP4, NUBPL, MPG, H2AC6, THAP7, CREB1, SNRPB2, KHDRBS1, CNTROB, COA3, ENO3, TACO1, MRPL54, SIRT2, BOLA3, CNOT1, CFAP20, RBM34, BRD1, SALL1, SP7, CMTR2, PPP4R3A, PREPL, OR6C4, PBX1, FGD4, GIGYF2, PPP1R8, RNF5, BRAP, RAB5C, SRSF11, GSK3A, ZFC3H1, PFKFB4, ECSIT, MCEE, GGH, LTB4R, SHB, AIFM1, SELENOI, SAFB, MRPL35, COQ7, KLF1, ZSCAN30, NDUFA11, MTF2, MAPRE2, XPNPEP3, FZR1, BIRC6, DET1, STK40, UBQLN1, ATMIN, ZDHHC2, HEMK1, DPH5, HPS4, NDUFV1, STK11, MRPL9, PPP2R1A, DTX3L, PIGL, CTDNEP1, CCIN, SAE1, TSR3, SUGT1, TNFSF11, SLC66A2, GATAD2B, KDM6A, PUS3, NECAP1, NSRP1, GSK3B, DCUN1D3, MCAT, NPRL2, PAXIP1, BCL2L1, GSKIP, MUC4, SCO1, HEATR5A, FAM187B, LRRC41, SLC25A37, MRPL58, ATP5PF, USP14, BSG, VEZF1, TRA2B, UFM1, FOXP1, ZNF622, TRIM8, TET3, CLDN6, CANX, METTL17, EFNA2, PCBP3, DLD, BRPF1, TIMM8A, CLPP, ASF1A, MBTPS1, ZDHHC5, FAF2, SPOP, LUC7L, RREB1, NDUFB9, DDX5, KDM2A, STX8, B4GALT3, TIPRL, PPP2R5E, SAPCD2, NF1, KLF7, CUL5, HIRA, NONO, MPC1, NUP50, TNFRSF12A, DLAT, TMCO6, PPIE, HNRNPD, NDUFAF1, COX4I1, ZFHX3, EIF4ENIF1, DMAC1, UBR7, PTGDR, NUDT5, C19orf53, SPTY2D1, GADD45GIP1, TMEM202, JHY, RFX7, SUGP1, CNOT2, H1-4, RER1, PTCHD4, GTPBP3, TCP10L, CAPRIN1, MTA2, DARS2, MAF1, NDUFA6, PPME1, CORO1C, PPP4R3B, INTS10, TYMS, XPA, ZBTB10, MDH2, COA5, UBE2L3, FOXRED1, SLC16A1, XRN1, IFT88, SMAD4, BTAF1, TRIT1, TIMCC, CWC22, TEX19, CDKL3, ITPA, CLPB, USF3, DPH6, PITRM1, NDUFA3, TRAF7, TRPC4, HUWE1, CRAMP1, RBM10, WSB2, PTPN9, ARGLU1, RB1CC1, SMS, THUMPD1, DAP3, UFSP2, HMSD, MLLT10, TRNAU1AP, MEN1, CAB39, ZNF521, NUP37, HNRNPA2B1, RALGAPA2, RTCA, CHAF1A, CLASP2, WRAP53, CSNK2A1, NFU1, COP1, H1-2, UFC1, SPATC1L, PIAS1, EED, CHD9, REXO2, ANKRD49, PAGR1, APLNR, RMND5A, KMT2C, TCIRG1, EMILIN3, POLRMT, SAMD15, UBN2, MRPL41, DMAC2, SUZ12, UBE2M, CLEC14A, DDIT4, WDR89, SLC25A28, CNOT10, CLASRP, KIF15, NDUFA2, LY6G6F, OXSM, MRPS34, GSS, GJA3, CTPS1, CHMP5, UBR5, NDUFS8, CS, RBSN, NAIF1, HDHD2, DUSP11, RNF24, MBTPS2, RBFA, HMGN2, MTIF3, TP53BP1, PTPA, GAST, FBXW7, E2F7, ISCA2, DAZAP1, SCO2, ALS2, RNF2, STAG2, PUM3, PNRC2, GLUD1, RPL38, IRF2BP1, BPIFA1, ATP5F1A, WWP1, AKAP11, DCP2, PPP2R2A, NEK8, INTS6, CKAP2L, RAF1, POC5, RHOT2, SETDB1, GJC3, MORF4L1, NDUFS2, GOLGA7, RBM7, FAM13A, CCDC14, KIRREL1, KCNC2, SYNCRIP, CCNF, TMEM70, NGRN, PCYT2, EDC4, SETD2, CYB5R4, MIDEAS, NDUFA1, ODR4, SFMBT1, LSM14A, SLC31A1, MPV17L2, HS6ST1, PRRC2B, ABCC6, POLE4, MTX2, CDKN1B, SRSF5, ESD, AMER2, NXT1, LIPT1, NOP2, PDS5B, THRB, CELSR3, COQ2, WDR83, SERPINB6, ZMIZ1, ACHE, IFT74, ATXN1L, E2F4, KLK13, CHD1, ALG9, DUS1L, PRMT1, NUCLEOLIN, TOP2B, OAZ1, RING1, BRD8, PCGF6, C17orf75, CHD8, IPO11, SS18, NDUFAF6, RANBP10, PDSS1, NSUN3, DHX35, LARP4B, RBBP7, LRTOMT, RAB3GAP2, MMAA, UBR4, COLGALT2, PDSS2, TMEM130, SAV1, ARIH2, DES, NF2, NDUFS1, ATP13A3, ATG9A, CKAP2, SLC6A16, NDUFB8, NDUFAF8, CUL3, OSGEPL1, KCMF1, KDM1A, NSD2, CLK3, MCRIP2, CABIN1, RBM18, MXD4, HEXIM1, NDUFB1, MTFMT, USP48, GRHPR, MTRFR, FAM124A, BCL2, HECTD1, KDM5C, NMD3, ACAD9, ZNF592, CSDE1, RNF7, LIPT2, FOXO3, PLAA, RMND1, PODNL1, MTF1, PIK3R1, ANKRD63, FBXL5, OSER1, SARNP, NR1H2, BAHD1, NDUFB5, NDUFA13, UBE2F, CPSF7, RFXAP, MSL3, NOAZFP, MRPS5, KIAA0513, IL37, KRT75, CNEP1R1, ELMOD2, FASTKD3, MRPS23, ANKRD28, GSTO1, PCYT1A, SURF2, GATAD2A, MECR, RPAP2, DRAP1, VPS37A, SPATA16, L3MBTL2, UBA6, SMIM20, IPMK, L3MBTL3, MON1A, MAZ, NTHL1, GCSH, ZNF800, ATPAF2, LIAS, CSNK2B, CCND3, COX17, TFAP2C, HTRA2, TACC3, D2HGDH, CARS2, PDS5A, PTPN1, HDAC3, LATS2, TM2D2, SPIDR, DNTTIP1, OGA, NOP53, CCL17, DUSP29, ANKRD11, ATXN7L3, AKAP8L, NT5C3B, DNAJC7, DBNL, MCPH1, USP8, HCK, SRSF3, GFM2, HIGD2A, PLXNA2, UBE2G2, ATP9B, TRIP12, TRMT10A, CFAP221, MAU2, GLRX5, MYLK3, AMDHD2, MATN4, GGNBP2, PPP1CC, SCGB2A1, CDYL, RHOT1, RAB43, NME6, ARFGAP2, CCL25, PPIB, UBA5, SRSF1, H4C3, DPH1, NAE1, EZH2, MRGBP, SLC25A1, YBEY, ATG101, R3HDM2, RBL1, NKRF, LARP7, DERL2, LCMT1, SLC35D4, DEAF1, MINPP1, MSC, RIOX2, NAPG, SYT14, SFMBT2, PCIF1, MYRF, ZIM3, SUV39H1, GPR27, SPIN4, TCEA1, SPON2, B4GALT5, TBL2, SKA2, CWC27, TSLIG2, ITPK1, CHD7, RSF1, SAMD1, UFL1, SOD2, ZNF324B, SPEN, HAPSTR1, ICAM3, TNRC6C, VIRMA, TSC2, MXD1, RPUSD3, MTX1, MIER3, NDUFB6, UBE2E1, MARF1, EPOP, COQ6, H1-3, NUP88, MRNIP, STEEP1, CAMSAP1, MARCHF4, PARL, NDUFA8, SLC25A19, GRSF1, LIN37, NDUFAF4, DHODH, CDC50B, NANOS2, C11orf87, RBM20, LARS2, RTN4IP1, MBTD1, PPWD1, SIPA1, INTS15, MTRF1L, PDILT, NDUFS3, ZNF354A, MAPK7, ANKFY1, PHF1, PDHB, TCERG1, TNPO1, RELCH, ENO1, NOA1, BCS1L, NDUFA5, SELL, PIN4, GATA6, PSKH2, NOSIP, FKBPL, PALLD, CHRAC1, PSIP1, CASC3, OCIAD1, LIPC, IBA57, DYNC1LI2, COA6, KMT5B, CHAF1B, ELOB, MEIS2, COA7, ZDHHC1, CRISP3, MRPS22, LRIF1, SKIC2, NDUFB10, SCAP, TRIM71, MSL1, MTO1, EIF4E2, THAP12, HNRNPF, OPA1, MTRF1, HERC2, CNOT3, SLC6A7, DDX6, COX15, NDUFAF3, AMD1, CD93, RB1, GTPBP8, PET117, PRP4K, OTUB1, FMC1-LUC7L2, THAP3, TSC1
Column: elife-97577-supp2.xlsx-Palbociclib_Resistant-0_7µM_Palbociclib_Chemogenomics_Screen_Sensitive_Genes

Genes (13): RSBN1L, KCTD5, CDK13, RCE1, RASA2, MSH6, GPM6B, OR7A17, MAP10, TMED10, CNOT4, DCAF15, SETD1A
Column: elife-97577-supp2.xlsx-ProteinsRemovedFromAnalysis-Sensitive_Genes_Removed_from_Analysis

Genes (20): MRPS31, F2R, FASTKD5, LAMTOR2, COQ5, PEPD, UBE2V2, HCCS, HPS1, LAMTOR1, PPM1G, MRPL4, FLCN, SHMT2, RCOR1, SNX27, LAMTOR3, TLK2, COX7C, VPS39
Column: elife-97577-supp2.xlsx-ProteinsRemovedFromAnalysis-Resistant_Genes_Removed_from_Analysis

Paper: PMC11793871
